Paper: PMC5144096
Gene lists read by software from the paper's tables and supplementary files (Rummagene). Names were converted to human gene symbols, whatever the organism studied; row order is not kept.

Column: srep37358-s5.xls-S4-Unnamed_1
Caption: Supplementary Table S4
Genes (49): ARHGEF12, ARID1A, ARID1B, BAP1, BMPR1A, CASP3, CNTROB, DIS3L2, ERCC6, ESCO2, FAS, GNAI2, GPX1, KDSR, KLLN, MBD2, MCPH1, MFHAS1, MGMT, MIER3, MINPP1, MSH3, MTAP, MXI1, NOC3L, NOP10, PCM1, PLD2, POLI, PPP2R1B, PPP2R2A, PRKN, PTEN, RASA1, RASSF1, SDHD, SH3GL1, SMAD3, SMAD4, STK11, SUFU, TCF3, TNFRSF10A, TNFRSF10B, TP53, WRAP53, WRN, WWOX, ZFHX3

Column: srep37358-s2.xls-S1-Unnamed_1
Caption: Supplementary Table S1
Genes (123): ABRAXAS1, ACTA2, ADH1B, ADH1C, ALOX12, ARHGEF12, ARID1A, ARID1B, BAP1, BMPR1A, BMPR1B, BUB1B, C18orf54, CASP3, CCR2, CCR5, CD226, CDH13, CDKN1C, CDKN2A, CDKN2B, CNTROB, COL7A1, CTC1, CYP17A1, CYP2C19, CYP2E1, DCC, DEFB4A, DIS3L2, DLC1, ELANE, ERCC6, ESCO2, FAN1, FANCA, FAS, FAT4, FMN1, FOXF1, GALNT12, GNAI2, GPX1, GREM1, HMBS, HRAS, HSD17B2, IFNA17, IGF2, IGF2R, IL18, KCNQ1, KDSR, KLHDC8B, KLLN, LZTS1, LZTS2, MAP3K1, MBD2, MC1R, MCPH1, MFHAS1, MGMT, MIER3, MINPP1, MSH3, MSMB, MSR1, MTAP, MTNR1A, MUC5AC, MXI1, NAT1, NAT2, NCOA4, NKX3-1, NOC3L, NOP10, PCM1, PDCD1, PDGFRL, PER2, PLCE1, PLD2, POLI, POU2AF3, PPP2R1B, PPP2R2A, PRKN, PTEN, PTPN13, RAD51, RASA1, RASSF1, SDHD, SERPINB4, SH3GL1, SHBG, SLC67A1, SMAD3, SMAD4, SOD2, STK11, SUFU, TCF3, TET2, THBS1, TLR3, TLR9, TNFRSF10A, TNFRSF10B, TP53, TP73, TPP1, UGT1A1, UGT1A10, UGT1A7, VEGFC, WRAP53, WRN, WWOX, ZBTB16, ZFHX3
